Source: Rummagene, which extracts columns of genes from supplementary tables. Genes are given as human symbols even where the study used another organism, and not in the table's order.

Genes (9): ARC ERMAP FMOD HR MB POMC ST6GALNAC4 TCF23 UTP25
Column: 11263_2022_Article_1694.nxml--Attribute
Caption: The videos contained in TREK-150 have been sampled from EK (Damen et al., **2**)  Selected sequence attributesSCARCIVSOBRIGDEFROTPOCFOCOUTMBFMLRHRHM1 H2 H

Paper: PMC9816211
